Paper: PMC7574381
Gene lists read by software from the paper's tables and supplementary files (Rummagene). Names were converted to human gene symbols, whatever the organism studied; row order is not kept.

Column: KEPI_15_1700628.nxml--Unnamed_4
Caption: was chosen. Nine CpG sites were associated with depression risk at praw < 10−4 (**Table 3**)  List of differentially methylated CpG sites in longitudinal analysesClosest geneARHGEF4TUBBALDH1A2ULK1AX747754METADARATP5L2USP45
Genes (8): ADAR ALDH1A2 ARHGEF4 ATP5MGL MET TUBB ULK1 USP45
